Paper: PMC7659398
Gene lists read by software from the paper's tables and supplementary files (Rummagene). Names were converted to human gene symbols, whatever the organism studied; row order is not kept.

Column: medscimonit-26-e927073.nxml--Unnamed_0; medscimonit-26-e927073.nxml--IRFs
Caption: then explored the kinase target and miRNA target of the IRF family in COAD (**Table 5**)  Kinase target networks of the IRF family in COADIRF1Kinase_LYNIRF2Kinase_SYKIRF3Kinase_PLK3IRF4IRF5Kinase_FYNIRF6Kinase_STK4IRF7Kinase_LCKIRF8IRF9
Genes (9): IRF1, IRF2, IRF3, IRF4, IRF5, IRF6, IRF7, IRF8, IRF9
